Paper: PMC10011547
Source: Rummagene, which extracts columns of genes from supplementary tables. Genes are given as human symbols even where the study used another organism, and not in the table's order.

Column: 41598_2023_Article_30582.nxml--Gene
Caption: manufacturer's instructions. RT-qPCR was first performed using a cDNA kit (Vazyme, Nanjing, China) with **1**  List of primers in PCR amplificationβ-ActinABCB4ABCB11COL1A1COL3A1CYP7A1IL-1βIL-6MCP-1MMP2NTCPPDGFSHPα-SMASULT2A1TGF-βTIMP2TNF-α
Genes (12): SULT2A1 COL1A1 TIMP2 SLC10A1 CCL2 MMP2 CYP7A1 COL3A1 NR0B2 ABCB11 ABCB4 IL6
